Source: Rummagene, which extracts columns of genes from supplementary tables. Genes are given as human symbols even where the study used another organism, and not in the table's order.

Genes (27): ALKBH5, ATP11A, DNER, EDIL3, FBXO21, FHAD1, IGF2R, ILDR2, JADE2, KLF10, KLHL8, MUC4, NDUFAF4, NMNAT3, NXT1, PDGFRA, PI15, PPP1R13B, RASEF, RSF1, SDHB, SOHLH1, SPG7, SREBF1, SRRM2, USP34, VSX2
Column: v1.xml-Table_2-Gene

Genes (5): ALKBH5, ATP11A, FHAD1, KLHL8, PI15
Column: v1.xml-Table_3-Gene_or_region; v1.xml-Table_4-Gene_or_region

Paper: PMC5199634
